Source: Rummagene, which extracts columns of genes from supplementary tables. Genes are given as human symbols even where the study used another organism, and not in the table's order.

Genes (13): ACSM4, APCDD1, APOA2, ATP1A2, BAMBI, CAMKV, CCDC141, CCKBR, CCL26, CD70, CRIP2, CST1, CTHRC1
Column: mmc1.pdf-0-Target; mmc4.pdf-3-Target

Genes (24): CYP26A1, DDR2, FABP7, FEZF1, FGF17, FGF19, FOXA2, GLB1L3, HAND2, HHLA1, HOXC9, HOXD10, HPSE2, IDO1, IRS4, KLKB1, LCK, LEFTY2, LRP2, MAP2, MMRN2, MT1F, MT1X, NCR1
Column: mmc1.pdf-1-CUZD1; mmc4.pdf-4-CUZD1

Genes (25): PDPN, POLR3G, POU5F1, PRDM14, PRND, PRRX1, PTN, RAB17, RCAN1, RHOH, RORB, S100A14, SCGB3A2, SHE, SIX3, SLC18A1, SLIT3, SMOC1, SRGAP3, STC1, TEK, TNFSF10, TRIML2, TRMT44, TWIST1
Column: mmc1.pdf-2-NNAT; mmc4.pdf-5-NNAT

Genes (35): ACSM4, APCDD1, APOA2, ATP1A2, BAMBI, CAMKV, CCDC141, CCKBR, CCL26, CD70, CRIP2, CST1, CTHRC1, CUZD1, CYP26A1, DDR2, FEZF1, FGF17, FGF19, FOXA2, GLB1L3, HAND2, HHLA1, HOXC9, HOXD10, HPSE2, IDO1, IRS4, KLKB1, LCK, LEFTY2, LRP2, MAP2, MMRN2, MT1F
Column: mmc1.pdf-4-gene; mmc4.pdf-7-gene

Genes (29): NCR1, NNAT, PDPN, POLR3G, POU5F1, PRDM14, PRND, PRRX1, PTN, RAB17, RCAN1, RHOH, RORB, S100A14, SCGB3A2, SHE, SIX3, SLC18A1, SLIT3, SMOC1, SRGAP3, STC1, TEK, TNFSF10, TRIML2, TRMT44, TWIST1, VASH2, ZFP42
Column: mmc1.pdf-5-MT1X; mmc4.pdf-8-MT1X

Paper: PMC13781592
